Paper: PMC9485279
Gene lists read by software from the paper's tables and supplementary files (Rummagene). Names were converted to human gene symbols, whatever the organism studied; row order is not kept.

Column: mmc6.docx-0-Gene_name
Caption: Multimedia component 6
Genes (5): CCL2, ITGB1, STMN2, TUBA1A, ZFP36

Column: mmc1.docx-0-Group
Caption: Multimedia component 1
Genes (6): BAG6, C6orf47, CLIC1, GPANK1, MSH5, PRB3
